Paper: PMC10983874 (part 7 of 7)
Source: Rummagene, which extracts columns of genes from supplementary tables. Genes are given as human symbols even where the study used another organism, and not in the table's order.

Column: media-7.xlsx-chr17mutstarr_04192023-Gene
Genes (7): CRHR1 ARL17A LRRC37A LRRC37A2 ARL17B KANSL1 MAPT
